Source: Rummagene, which extracts columns of genes from supplementary tables. Genes are given as human symbols even where the study used another organism, and not in the table's order.

Genes (16): LOX FGF1 FN1 COL6A3 LUM POSTN SPARC PTPRO PLCE1 VEGFA KNG1 DCN EGF CCN2 VCAN BMP2
Column: fendo-12-721202.nxml--Hub_genes
Caption: and cell specific expression rates from Human Protein Atlas maps and are represented in **Table 2**  Expression levels of the hub genes identified from GTEx and HPA dataKidney (pTPM)VEGFAPTPROLUMCOL6A3FN1POSTNKNG1FGF1BMP2LOXEGFDCNSPARCVCANPLCE1CTGF

Paper: PMC8453249
